Source: Rummagene, which extracts columns of genes from supplementary tables. Genes are given as human symbols even where the study used another organism, and not in the table's order.

Genes (751): ABCG2, ABRACL, ACADVL, ACBD3, ACKR1, ACOT13, ACOT7, ACSL5, ACSM2B, ACTA2, ACTB, ACTN1, ACVRL1, ADAMTS1, ADCY4, ADH1B, ADIRF, AHNAK, AHR, AKR7A3, ALDOB, AMOTL2, ANGEL2, ANKRD46, ANXA2R, AP1M2, AP2S1, API5, APLNR, APLP2, APOC1, APOE, AQP1, ARF6, ARHGEF2, ARL3, ARL4A, ARL6IP1, ARRDC3, ASAP2, ATF4, ATF7IP, ATG12, ATP13A3, ATP1B1, ATP5F1A, ATP5F1B, ATP5F1C, ATP5F1D, ATP5IF1, ATP5MC1, ATP5MC3, ATP5MF, ATP5MG, ATP5MJ, ATP5MK, ATP5PD, ATP5PF, ATP5PO, ATP6V1D, ATP6V1F, BACC1, BBOX1, BCL7C, BEX3, BEX5, BHMT, BKGD, BLOC1S1, BOLA3, BST2, BTF3, BTNL9, C11orf96, C14orf119, C1orf56, C6orf62, CA4, CACYBP, CALHM2, CALM1, CALR, CAMTA1, CARD8, CASKIN2, CAV1, CAVIN1, CBR1, CCDC66, CCL14, CCL2, CCND1, CD109, CD320, CD47, CD52, CD55, CD74, CD93, CDC26, CDC42, CDK16, CDK5RAP3, CEACAM1, CEBPZ, CETN3, CETP, CFAP68, CFDP1, CHCHD10, CHRM3, CHURC1, CIB1, CIRBP, CISD1, CISD2, CKS2, CLDN10, CLDN5, CLEC2B, CLEC3B, CLTRN, CLU, CMIP, COA4, COL15A1, COL18A1, COL4A1, COL4A2, COMMD1, COPZ2, COQ5, COX14, COX20, COX5A, COX5B, COX6C, COX7A2, COX7B, COX7C, COX8A, COXFA4, COXFA4L2, CPE, CPNE8, CREBZF, CRHBP, CRIM1, CRIP1, CRIP2, CRYAB, CRYL1, CSRP2, CSTB, CTNNAL1, CTNND1, CTSC, CTSH, CTTN, CWC15, CWF19L2, CXCL14, CYB5A, CYCS, CYFIP1, CYSTM1, DAB2, DAD1, DBI, DCXR, DDIT3, DDIT4, DDOST, DDT, DDX17, DDX24, DECR1, DELE1, DEPP1, DHRS4L2, DHX30, DKC1, DLL1, DMTF1, DNAJA1, DNAJC8, DNASE1L3, DNPH1, DSTN, DUSP11, DYNLL1, EBF1, ECH1, ECHS1, ECI1, EDN1, EGR1, EHD3, EHD4, EIF1AY, EIF2S2, EMCN, EML3, ENPP2, EPHB4, EPHX1, EPS15, ESM1, ETFB, EXOC3L2, EXOSC6, FABP1, FABP3, FABP5, FAM13C, FAM167B, FAM171A1, FAM177A1, FBP1, FBXO3, FCN3, FERMT2, FGL2, FKBP2, FKBP3, FLRT2, FN1, FNBP1, FOS, FOSB, FOXF1, FOXP1, FRA10AC1, FRMD6, FTH1, FTL, FUOM, FXYD2, FXYD5, FXYD6, FYRD1, GADD45B, GASK1B, GBP4, GJA4, GJA5, GLRX, GLUL, GLYAT, GMFG, GOLGB1, GPAA1, GPM6A, GPR108, GPX3, GPX4, GRHPR, GRPEL1, GSN, GSTA1, GTF2A2, GTF2H5, GTF3C6, GUK1, H1-10, H2AC6, H3-3A, HAGH, HAPSTR1, HBA2, HDAC7, HECW2, HEG1, HERC2, HERPUD1, HINT1, HLA-DMA, HLA-DPA1, HLA-DPB1, HLA-DQA1, HLA-DQA2, HLA-DRA, HLA-DRB1, HLA-F, HMBOX1, HMGN3, HMOX2, HNRNPA1L2, HNRNPD, HNRNPDL, HNRNPH1, HOXB4, HPD, HRCT1, HS6ST1, HSP90AA1, HSP90AB1, HSP90B1, HSPA12B, HSPA5, HSPA8, HSPB1, HSPD1, HSPE1, HSPG2, HSPH1, HTRA1, IAH1, ICAM2, IDH3B, IDS, IER2, IER3, IER3IP1, IFI16, IFI27L2, IFI6, IFIT1, IFIT2, IFITM1, IFITM2, IFITM3, IGFBP4, IGFBP5, IGFBP7, IL32, IL33, ILF2, INKA1, INMT, IP6K2, ISG15, ISOC2, ITGA3, ITGA8, ITGB4, ITM2A, ITM2C, ITPKB, ITPRID2, JAG1, JAM2, JCHAIN, JUN, JUNB, JUND, KANK3, KCNIP4, KDM3B, KGD4, KHK, KIFC3, KLF2, KLF6, KLF9, KRIT1, LAMTOR5, LAP3, LDHB, LENG8, LGALS2, LGALS3BP, LIFR, LIMA1, LIMS2, LMCD1, LMF2, LMO2, LPAR6, LRATD2, LRRC32, LRRFIP1, LSM3, LTB, LTBP3, LUC7L2, LUZP1, LY6E, LYVE1, MAN1A1, MANF, MAOA, MAP4K4, MAPK3, MARCKS, MARCKSL1, MAT2B, MAZ, MCC, MCCD1, MCRIP2, MCTS1, MDH1, MDM4, MECP2, METAP2, MGP, MGST1, MGST3, MIF, MIOX, MKRN1, MMP24OS, MMRN2, MPC1, MPC2, MPRIP, MRPL13, MRPL18, MRPL32, MRPL33, MRPL34, MRPL47, MRPL50, MRPL9, MRPS15, MRPS33, MSI2, MSRA, MT-ATP6, MT-CO1, MT-CO2, MT-CO3, MT-CYB, MT-ND1, MT-ND2, MT-ND4, MT-ND5, MT-ND6, MT1G, MT2A, MTLN, MTRF1L, NAT8, NBEAL1, NBPF15, NCK1, NDRG1, NDUFA11, NDUFA12, NDUFAB1, NDUFAF3, NDUFB11, NDUFB2, NDUFB3, NDUFB4, NDUFB8, NDUFS5, NDUFV2, NEURL1B, NF1, NFE2L1, NFE2L2, NFIA, NHERF2, NICOL1, NME3, NNMT, NOP53, NOP56, NOSTRIN, NOVA2, NR2F2, NTN4, NTPCR, NUAK1, NUCB1, NUCB2, NUCLEOLIN, NUDT3, NUPR1, OCIAD2, OLFML2A, OSTF1, PABPN1, PAFAH1B2, PAIP2, PAM, PCBD1, PCBP2, PCDH12, PCDH17, PCGF2, PCK1, PCP4, PCSK1N, PCSK7, PDCD10, PDE10A, PDE2A, PDE7B, PDGFD, PDIA3, PDIA6, PDLIM5, PDZK1, PDZK1IP1, PEBP1, PFDN2, PFKL, PGM5, PHAX, PHC2, PIAS2, PIM3, PITPNC1, PJA2, PKP4, PLA1A, PLAAT3, PLAAT4, PLAC9, PLPP1, PLPP3, PLSCR4, PLVAP, PLXND1, PMF1, PNISR, POGZ, POLR2J3, POMP, PPDPF, PPIB, PPP1R14A, PPP1R15A, PPP1R35, PPP2R5A, PRAP1, PREX1, PRR13, PRSS23, PRXL2A, PSMA3, PSMA5, PSMD8, PTGR1, PTMS, PTP4A2, PTPN14, PUM2, PXMP2, QPRT, QSOX1, RAB13, RAB2A, RAB7A, RABAC1, RAC1, RAN, RAP2A, RAPGEF5, RARRES2, RASA4, RASAL2, RBBP4, RBIS, RBM23, RBM3, RBM47, RDX, REX1BD, RFLNB, RGS5, RHEB, RHOB, RIDA, RPA1, RPL17, RPL36, RPL37, RPL41, RPS10, RPS2, RPS21, RPS26, RPS27, RPS27L, RPS28, RPS29, RPS6KA2, RPS9, RSAD2, RSRC2, RTN4, RUNX1T1, S100A1, S100A11, S100A4, S1PR1, SAMD9, SAP18, SAT2, SBDS, SDC3, SDCBP, SDF2L1, SDHC, SEC61G, SELE, SELENOK, SELENON, SELENOP, SELP, SEPTIN7, SEPTIN9, SERPINA1, SERPINH1, SH3GLB1, SHANK3, SHISA5, SKA2, SLC13A3, SLC14A1, SLC16A9, SLC25A5, SLC6A6, SMDT1, SMG7, SMIM24, SMS, SNCG, SNRNP40, SNRPB, SNRPB2, SNRPG, SNX17, SOCS3, SOD1, SORBS2, SOST, SOX13, SOX18, SOX4, SPARC, SPARCL1, SPCS2, SPCS3, SPINT2, SPP1, SPSB3, SPTAN1, SRGN, SRP14, SRP19, SRSF2, SRSF6, SSB, SSBP4, ST6GAL1, STAT2, STING1, STMN1, STOML2, STX10, STXBP1, SUB1, SUCLG1, SULF2, SUMF2, SUN2, SYNE1, SYNE2, SYNGR2, TACSTD2, TAGLN, TAP1, TAPBP, TAX1BP1, TBC1D4, TBL1XR1, TBX3, TCAF1, TCEAL2, TCEAL9, TCF4, TEK, TENT2, TFF3, TFPI, TGFBR3, THY1, TIE1, TIMP2, TIMP3, TLE4, TM2D1, TM4SF1, TMEM126B, TMEM140, TMEM176A, TMEM176B, TMEM184B, TMEM259, TMSB15A, TMSB4X, TNFRSF4, TNRC6C, TNXB, TOP2B, TPD52L1, TPM1, TPM2, TPRKB, TPT1, TRIO, TRIOBP, TSC22D1, TSNAX, TSPAN1, TSPAN12, TSPAN13, TSPAN7, TTC19, TUBB, TXN, TXNDC17, TXNIP, UBB, UBE2M, UMOD, UPF3A, UQCR10, UQCRB, UQCRC2, UQCRH, UQCRQ, USHBP1, USP22, VAMP8, VAT1, VCAM1, VIM, VMA22, VPS26A, VPS29, VPS36, VWA1, VWF, WARS1, WFDC2, WHR1, YAP1, YBX3, YPEL2, ZEB1, ZFP36, ZFP36L1, ZFP36L2, ZNF503, ZNF521
Column: CTM2-12-e1010-s009.xlsx-PTdeg_20220519-EC
Caption: Supporting Information  Click here for additional data file

Genes (763): ABCA1, ABI3, ABRACL, ACER3, ACO2, ACSL1, ADAM28, ADAR, ADI1, AGTRAP, AIF1, AKR1A1, AKR7A3, ALDOA, ALDOB, ANKRD28, ANKRD44, ANXA2, ANXA5, AP1S2, APEX1, APOBEC3A, APOBEC3C, APOC1, APOE, APOL6, AREG, ARGLU1, ARHGDIB, ARL8B, ARPC2, ASAH1, ATF3, ATOX1, ATP13A3, ATP1B1, ATP5F1B, ATP5F1C, ATP5F1D, ATP5MC1, ATP5MC3, ATP5MF, ATP5MJ, ATP5MK, ATP5PD, ATP5PF, ATP6V0B, ATP6V0E1, ATP6V1D, ATP6V1F, ATP6V1G1, AURKAIP1, AXL, B2M, BAG1, BAX, BAZ1A, BBOX1, BCL2A1, BDH2, BEST1, BEX4, BHMT, BID, BKGD, BLOC1S1, BLVRA, BLVRB, BOLA3, BPTF, BRI3, BST1, BST2, BTG2, C19orf38, C1QA, C1QB, C1QC, C1orf162, C1orf56, C5AR1, CACNA2D3, CALHM6, CALM1, CALM3, CAMK1, CAMTA1, CAPG, CAPN3, CAPZA1, CBR1, CCDC50, CCDC57, CCDC66, CCL2, CCL20, CCL3L3, CCL4, CCL5, CCR1, CCR2, CCRL2, CD14, CD1C, CD1E, CD2, CD300C, CD300E, CD302, CD36, CD3D, CD3E, CD3G, CD4, CD44, CD52, CD53, CD55, CD63, CD68, CD69, CD7, CD74, CD83, CDA, CDC42SE1, CEBPB, CFAP97, CFD, CFDP1, CFL1, CFP, CHCHD1, CHCHD10, CHCHD2, CHMP2A, CHMP5, CIAO2B, CIB1, CIITA, CIRBP, CISD2, CKLF, CLEC10A, CLEC4E, CLEC7A, CLIC1, CLTA, CLTC, CLTRN, CMPK1, CMPK2, CNFN, CNIH4, COA3, COMMD6, COX14, COX5A, COX5B, COX6A1, COX6C, COX7A2, COX7B, COX8A, COXFA4, CPM, CPNE3, CPPED1, CRIP1, CRYAB, CSF2RA, CST3, CSTA, CSTB, CTSA, CTSB, CTSC, CTSD, CTSL, CTSS, CUX1, CXCL14, CXCL2, CXCL3, CXCL8, CYB5A, CYBA, CYBB, CYRIA, CYSTM1, DBI, DCK, DCXR, DDAH2, DDT, DENND10, DHRS4, DHRS4L2, DICER1, DNAJB1, DNAJB9, DNAJC21, DNPH1, DOCK11, DUSP2, DUSP6, DYNLL1, DYNLRB1, DYNLT1, EAF2, EEF1A1, EEF1B2, EEF1G, EEF2, EFHD2, EGR1, EGR2, EIF1AX, EIF3E, EIF3L, EIF4A2, EIF4B, EIF4E, EIF4EBP1, EIF5AL1, EIF6, ELOB, EMB, EMC10, EMC6, EMP3, ENY2, EPSTI1, ERO1A, ETFB, EVI2B, FABP1, FABP5, FCER1A, FCER1G, FCGR1A, FCGR2B, FCGR3A, FCN1, FGL2, FGR, FLNA, FNDC3B, FOS, FOSB, FPR1, FRMD4B, FTH1, FTL, FUOM, FXYD2, FXYD5, G0S2, GABARAP, GABPB1, GADD45B, GADD45GIP1, GAPDH, GCH1, GCHFR, GDI2, GIMAP4, GLRX, GLUL, GLYAT, GNAI3, GNG5, GNG7, GNPDA1, GPBAR1, GPR183, GPX3, GRB2, GRN, GSN, GSTA1, GSTK1, GSTO1, GTF3C6, GZMA, H2AZ1, H2AZ2, H3-3A, HAVCR2, HBA2, HBB, HCK, HERPUD1, HES1, HES4, HIPK3, HLA-B, HLA-DMA, HLA-DMB, HLA-DPA1, HLA-DPB1, HLA-DQA1, HLA-DQA2, HLA-DQB1, HLA-DQB2, HLA-DRA, HLA-DRB1, HLA-DRB5, HMGB2, HMGN1, HMGN2, HMOX1, HNRNPA1, HNRNPA1L2, HPD, HSBP1, HSD17B10, HSPA1A, HSPA1B, HSPA5, HSPB1, HSPE1, ICAM2, IDS, IFI16, IFI27, IFI27L2, IFI30, IFI35, IFI44, IFI44L, IFI6, IFIT1, IFIT2, IFIT3, IFITM1, IFITM2, IFITM3, IK, IL10, IL13RA1, IL1R2, IL1RN, IL32, IRAK3, IRF7, ISCU, ISG15, ISG20, ITGB1BP1, ITGB2, ITM2B, ITM2C, IVNS1ABP, JAML, JCHAIN, JOSD2, JPT1, JUN, JUNB, KCNE3, KCNK6, KGD4, KHK, KLF2, KLF3, KLF4, KLRB1, KRT10, LAMTOR2, LAMTOR5, LAP3, LCP1, LGALS1, LGALS2, LGALS3, LILRA5, LILRB2, LIMS1, LIPA, LLPH, LMNA, LMO4, LRP1, LSM3, LSM6, LST1, LTB, LTC4S, LY6E, LYN, LYZ, M6PR, MAFB, MAOA, MAP1LC3B, MARCKS, MARCKSL1, MCCD1, MCRIP2, MEF2A, MEF2C, MGAT1, MGST1, MGST3, MICOS10, MIF, MIOX, MOCS2, MPC1, MPC2, MPEG1, MPP1, MRC1, MRPL12, MRPL15, MRPL18, MRPL21, MRPL27, MRPL34, MRPL41, MRPL47, MRPS12, MRPS14, MS4A4A, MS4A6A, MS4A7, MSRB1, MT-ATP6, MT-CYB, MT-ND1, MT-ND4, MT-ND5, MT1G, MT1X, MT2A, MTSS1, MX1, MX2, MXD1, MYADM, MYL12A, MYL12B, MYL6, N4BP2L2, NAAA, NAMPT, NAP1L1, NAPA, NARS1, NAT8, NBEAL1, NBN, NCF1, NCF2, NCK1, NCOR2, NDUFA1, NDUFA11, NDUFA13, NDUFA5, NDUFA6, NDUFA9, NDUFAB1, NDUFAF3, NDUFB11, NDUFB2, NDUFB3, NDUFB9, NDUFC1, NDUFS5, NDUFS6, NDUFS7, NECAP2, NEDD8, NFKBID, NICOL1, NIPSNAP2, NOP10, NOP53, NPC2, NPL, NPM1, NR4A1, NR4A2, NT5C3A, NUB1, NUMB, NUP214, OAS1, OAS2, OAZ1, OAZ2, OCIAD2, OGFRL1, ORMDL2, OTULINL, PABPC1, PARK7, PCBD1, PCBP2, PCK1, PCP4, PDCD4, PDCD5, PDCD6, PDE4B, PDIA6, PDZK1IP1, PEPD, PET100, PFDN6, PGK1, PHACTR1, PHLDA1, PIP4K2A, PLAC8, PLAUR, PLIN2, PLSCR1, PLXNC1, PMAIP1, PNISR, PNN, PNRC1, POLE4, POLR2L, POMP, PRAP1, PRDX2, PRDX3, PRDX4, PRDX5, PRKAG1, PRMT9, PRP4K, PRR13, PSAP, PSIP1, PSMB3, PSMB5, PSMC4, PSME2, PTGER2, PTGER4, PTGR1, PTPN6, PXMP2, QKI, RAB10, RAB1A, RAB5IF, RAB8B, RAN, RAP1B, RARA, RARRES2, RB1, RBM25, RBM3, RBP5, RBP7, RBX1, RETN, RGCC, RGS1, RHOA, RHOB, RHOC, RHOG, RIDA, RIPOR2, RNASE2, RNASET2, RNF149, RNH1, ROMO1, RPL11, RPL13, RPL15, RPL17, RPL19, RPL23A, RPL26, RPL27, RPL3, RPL30, RPL31, RPL32, RPL34, RPL35, RPL35A, RPL36, RPL36A, RPL37, RPL37A, RPL38, RPL4, RPL41, RPL5, RPL6, RPL7A, RPL7L1, RPL9, RPLP0, RPLP2, RPS10, RPS12, RPS15A, RPS17, RPS18, RPS21, RPS23, RPS24, RPS25, RPS26, RPS27, RPS27A, RPS27L, RPS28, RPS29, RPS3, RPS3A, RPS4X, RPS5, RPS6, RPS7, RPS8, RPSA, RSAD2, RSRP1, S100A1, S100A10, S100A11, S100A12, S100A4, S100A6, S100A8, S100A9, SAMD4A, SAMD9L, SAMSN1, SAP18, SAT1, SAT2, SCO2, SDCBP, SDF4, SDHB, SELENOT, SEPTIN1, SERF2, SERPINA1, SERPINB1, SET, SF3B6, SGK1, SH2B3, SH3BGRL3, SH3BP2, SH3GLB1, SIRPB1, SKP1, SLC11A1, SLC16A3, SLC16A9, SLC31A2, SLC7A7, SLIRP, SMIM24, SNRNP25, SNRNP27, SNRPD1, SNRPG, SNX3, SOD1, SOD2, SOD3, SPI1, SPINT2, SPP1, SPPL2A, SRGN, SRSF2, SRSF5, SRSF7, SSH2, STAT1, STAT2, STMN1, STMP1, STXBP2, SUCLG1, TAGAP, TCN2, TCOF1, TFRC, TIMM9, TIMP1, TLE4, TMBIM6, TMEM14A, TMEM167A, TMEM179B, TMEM50A, TNFRSF1B, TNFSF10, TNFSF13B, TPD52L2, TPM3, TPSB2, TPT1, TRA2B, TRAM1, TREM2, TSC22D3, TSPAN1, TSPO, TUBA1A, TUBA1B, TXN, TXNDC17, TYMP, TYROBP, UBE2B, UBE2D1, UBE2L3, UBE2N, UMOD, UPP1, UQCR10, UQCRFS1, UQCRH, UQCRQ, USP18, UTRN, VAMP5, VCAN, VIM, VMP1, VPS29, VSIG4, VSIR, WASHC4, WFDC2, WHR1, XAB2, XAF1, YBX1, YME1L1, YPEL5, YWHAE, YWHAH, ZBTB10, ZC3H15, ZC3H7A, ZEB2, ZFP36, ZFP36L2, ZNF593, ZNF706, ZNHIT1, ZSWIM7
Column: CTM2-12-e1010-s009.xlsx-PTdeg_20220519-Mono
Caption: Supporting Information  Click here for additional data file

Genes (1637): A1BG, A2M, ABCA1, ABCC5, ABCE1, ABI3, ABL2, ABRACL, ACAA2, ACAP2, ACAT1, ACOT13, ACP1, ACP5, ACSL1, ACSL4, ACTB, ACTG1, ACTL6A, ACTN1, ACTR3, ADAM28, ADAMDEC1, ADCY7, ADD1, ADGRE5, ADIPOR1, ADIRF, ADORA3, ADRM1, ADSS2, AFG3L2, AFTPH, AGA, AGTRAP, AHCYL1, AIF1, AK2, AK6, AKIRIN2, AKR1B1, ALCAM, ALDOA, ALG13, ALG2, ALG5, ALKBH7, ALOX5, ALOX5AP, AMD1, ANKRD11, ANKRD28, ANKRD44, ANP32A, ANPEP, ANXA1, ANXA11, ANXA2, ANXA4, ANXA5, AOAH, AP1B1, AP1S1, AP2A2, AP2B1, AP2M1, AP2S1, AP3S1, APBB1IP, APEH, APMAP, APOC1, APOE, AQP9, ARAP1, AREG, ARF4, ARF5, ARGLU1, ARHGAP22, ARHGAP30, ARHGAP4, ARHGAP45, ARHGAP5, ARHGDIA, ARHGDIB, ARHGEF2, ARID4B, ARIH2, ARL2BP, ARL5A, ARL6IP1, ARL6IP6, ARL8B, ARLN, ARMC10, ARMCX6, ARPC1B, ARPC2, ARPC3, ARPC5, ARPP19, ARRB1, ASAH1, ASAP1, ATF4, ATF6, ATG3, ATG4B, ATOX1, ATP13A3, ATP1B3, ATP5F1B, ATP5F1C, ATP5MC3, ATP5ME, ATP5MK, ATP5PB, ATP5PD, ATP5PF, ATP6AP1, ATP6AP2, ATP6V0E1, ATP6V1B2, ATP6V1C1, ATP6V1D, ATP6V1E1, ATP6V1F, ATP6V1G1, ATPAF1, ATXN1, AVPI1, AXL, B2M, B3GNT2, B4GALT5, BAD, BAK1, BAX, BAZ1A, BAZ2B, BCAP31, BCKDK, BCL10, BCL2A1, BCL7B, BDP1, BEX3, BID, BIRC2, BIRC3, BLOC1S2, BMP2K, BMPR2, BNIP3, BOLA3, BRD2, BRK1, BRMS1, BST1, BST2, BTG1, BTG2, BUD31, BZW1, C11orf58, C12orf57, C12orf75, C19orf53, C1QA, C1QB, C1QBP, C1orf122, C1orf162, C1orf174, C1orf52, C1orf54, C1orf56, C2, C22orf39, C3, C5AR1, C5orf24, C6orf62, C9orf78, CALCOCO2, CALD1, CALHM6, CALM1, CALM3, CALR, CAMK1, CAMTA1, CAP1, CAPG, CAPN2, CAPNS1, CAPRIN1, CAPZA1, CAPZA2, CARD16, CASP1, CASP4, CASP7, CAT, CBR1, CCDC167, CCDC174, CCDC66, CCDC88A, CCL2, CCL3L3, CCL8, CCNC, CCND1, CCND3, CCNI, CCNL1, CCR1, CCT2, CCT5, CCT6A, CCT7, CD14, CD163, CD209, CD24, CD276, CD2BP2, CD300A, CD302, CD36, CD37, CD4, CD40, CD44, CD47, CD48, CD52, CD58, CD59, CD63, CD68, CD74, CD81, CD82, CD83, CD84, CD9, CD99, CDC42, CDC42SE1, CDC42SE2, CDIPT, CDK2AP2, CDV3, CEBPB, CEBPD, CEBPZ, CEBPZOS, CELF1, CEP170, CEPT1, CFAP97, CFD, CFDP1, CFL1, CGGBP1, CHCHD1, CHCHD10, CHCHD2, CHCHD7, CHD4, CHLSN, CHMP1B, CHMP2A, CHMP5, CIAO2A, CIRBP, CISD2, CISD3, CITED2, CKLF, CLDND1, CLIC1, CLK1, CLN3, CLN6, CLTA, CLTC, CMC1, CMKLR1, CMPK2, CNBP, CNOT2, CNP, COA6, COLEC12, COMMD3, COMMD6, COMMD8, COPE, COPS5, COPS9, CORO1A, CORO1C, COTL1, COX11, COX20, COX5A, COX7A2, COX7A2L, COX7B, COX8A, COXFA4, COXFA4L3, CPEB4, CPM, CPPED1, CPSF6, CREBL2, CREBRF, CREG1, CRELD2, CREM, CRIP1, CRTAP, CRYAB, CSF1R, CSF3R, CSNK1A1, CSNK1D, CSNK2B, CSRNP1, CST3, CSTB, CTBP1, CTBP2, CTDNEP1, CTDSP2, CTNNA1, CTNNBIP1, CTSB, CTSD, CTSH, CTSL, CTSS, CTSZ, CUL5, CWF19L2, CXCL12, CXCL14, CXCL16, CXCL3, CXCL8, CXCR4, CYB561A3, CYB5A, CYB5R3, CYBB, CYCS, CYRIA, CYRIB, CYSLTR1, CYSTM1, CYTH4, CZIB, DAB2, DAPK1, DAZAP2, DCAF13, DCAF7, DCTN2, DCTPP1, DDAH2, DDB1, DDRGK1, DDX17, DDX21, DDX3X, DDX5, DDX60L, DECR1, DEFB1, DENR, DERA, DERL2, DESI1, DHRS4L2, DHRS7, DHRSX, DHX15, DMAC1, DNAAF9, DNAJB4, DNAJB9, DNAJC15, DNAJC2, DNAJC7, DNASE2, DOCK10, DOK2, DPH3, DPM1, DPP8, DPYD, DRAM1, DRAP1, DUSP1, DUSP11, DUSP6, DUT, DYNLL1, DYNLT1, ECHDC1, ECHS1, EEF1A1, EEF1B2, EEF1D, EEF1E1, EEF2, EFCAB14, EGFL7, EGR1, EGR2, EHBP1L1, EIF1, EIF1AX, EIF2A, EIF2AK2, EIF2S3, EIF3A, EIF3K, EIF4A1, EIF4A2, EIF4E2, EIF4EBP1, EIF4G1, EIF4G2, ELAVL1, ELOC, ELOVL1, ELP5, EMB, EMC10, EMP1, EMP3, ENO1, EP300, EPAS1, EPHX1, EPRS1, EPSTI1, EREG, ERGIC1, ERGIC2, ERP29, ERP44, ESRRA, ETFA, ETV5, EVI2B, EVL, EXOSC4, F13A1, FAABTP, FABP1, FABP3, FABP4, FABP5, FAM107B, FAM120A, FAM91A1, FARSA, FAU, FBP1, FBXL3, FCER1G, FCGR2B, FCGR3A, FCHO2, FCN1, FDX1, FDX2, FES, FEZ2, FGR, FIS1, FKBP1A, FLNA, FMNL2, FN1, FNDC3B, FNIP2, FOLR2, FOS, FOSB, FOSL2, FOXN3, FOXP1, FRMD4A, FRMD4B, FSCN1, FTH1, FTL, FUCA1, FUCA2, FYTTD1, G0S2, GADD45B, GADD45GIP1, GAL3ST4, GALM, GAMT, GANAB, GAPDH, GAS6, GASK1B, GATM, GBP2, GCHFR, GDF15, GDI2, GGCT, GGPS1, GHITM, GIMAP4, GIMAP7, GIPC1, GIT2, GK, GLG1, GLIPR2, GLMP, GLRX, GLRX3, GLRX5, GLUD1, GLUL, GMFB, GMPR, GNAI3, GNB4, GNG2, GNG5, GOLGA4, GOLPH3, GPCPD1, GPNMB, GPR137B, GPR155, GPR34, GPR65, GPR84, GPX1, GRB2, GRK2, GRN, GSDMD, GSTK1, GSTO1, GTF2A2, GTF2F2, GTF2I, GTF3A, GTF3C6, GUSB, GYPC, HADHB, HAGH, HAVCR2, HBP1, HCST, HDGF, HEBP1, HEBP2, HECTD1, HELZ, HERC4, HERC5, HES4, HEXB, HEXIM1, HIGD1A, HIGD2A, HIKESHI, HIPK3, HLA-A, HLA-B, HLA-C, HLA-DMA, HLA-DMB, HLA-DPA1, HLA-DPB1, HLA-DQA1, HLA-DQA2, HLA-DQB1, HLA-DRA, HLA-DRB1, HLA-DRB5, HMG20B, HMGA1, HMGN1, HMGN2, HMGXB3, HMOX1, HNRNPA0, HNRNPA2B1, HNRNPAB, HNRNPC, HNRNPD, HNRNPDL, HNRNPH1, HNRNPK, HNRNPM, HNRNPU, HNRNPUL1, HP1BP3, HPCAL1, HPS3, HPSE, HRAS, HS3ST1, HSD17B10, HSD17B4, HSD3B7, HSP90AB1, HSPA1A, HSPA1B, HSPA5, HSPB1, HSPD1, HSPE1, HTATIP2, HUWE1, IAH1, ICAM1, ICAM2, ICAM3, IDH3B, IDS, IER2, IER3, IER5, IFI27, IFI30, IFI35, IFI44, IFI44L, IFI6, IFIH1, IFIT1, IFIT3, IFITM1, IFITM3, IGBP1, IGF1, IGFBP4, IL10RB, IL1B, IL1RN, IL2RG, IL4I1, IL6R, IL6ST, IMP4, IMPDH2, INIP, INSIG1, IP6K2, IPO7, IQGAP1, IRAK1, IRF1, IRF2BP2, IRF7, IRF8, ISG15, ITFG1, ITGA4, ITGAM, ITGAV, ITGAX, ITGB1, ITGB2, ITGB5, ITM2B, ITM2C, ITPR2, IVD, IVNS1ABP, JAML, JCHAIN, JKAMP, JOSD2, JPT1, JUN, JUNB, JUND, KATNBL1, KCTD12, KDELR1, KDELR2, KGD4, KHSRP, KIAA0930, KIF5B, KLF2, KLF4, KLF6, KMO, KPNA4, KRT10, KRT18, KRT8, KTN1, LACTB, LAMP1, LAMTOR2, LAMTOR4, LAMTOR5, LAP3, LAPTM5, LARP1, LARP7, LASP1, LBR, LCP1, LDHA, LDLR, LENG8, LGALS1, LGALS2, LGALS3, LGALS3BP, LGMN, LHFPL2, LILRB3, LILRB4, LILRB5, LIMK1, LIMS1, LIPA, LITAF, LMBRD1, LMNA, LPAR6, LPL, LRCH4, LRP10, LRPAP1, LRPPRC, LRRC25, LRRC59, LRRFIP2, LSM12, LSM14A, LSM4, LSM6, LSP1, LTB, LTBR, LTC4S, LY6E, LY96, LYN, LYPLA1, LYVE1, LYZ, M6PR, MACF1, MACROH2A1, MAF, MAMDC2, MAN1A1, MANF, MAP3K1, MAP3K13, MAPK1, MAPK14, MAPKAPK2, MAPRE1, MAT2A, MATK, MBD3, MBP, MCRIP2, MDH1, ME2, MED10, MED29, MED4, MED7, MEF2A, MEF2C, MFAP1, MGAT1, MGAT4A, MGLL, MGP, MGST1, MGST3, MICU2, MIEN1, MIF4GD, MILR1, MKRN1, MLF2, MMP14, MMP19, MMP9, MNDA, MORC3, MORF4L1, MPC1, MPC2, MPEG1, MPG, MPHOSPH6, MPHOSPH8, MPPE1, MRAS, MRC1, MRPL13, MRPL14, MRPL15, MRPL17, MRPL27, MRPL3, MRPL36, MRPL40, MRPL41, MRPL42, MRPL54, MRPS10, MRPS14, MRPS15, MRPS25, MRPS26, MRPS6, MRPS7, MS4A4A, MS4A6A, MSR1, MSRA, MSRB1, MSRB2, MT-ATP6, MT-CO3, MT-CYB, MT-ND1, MT-ND2, MT-ND3, MT-ND5, MT1E, MT1F, MT1G, MT1H, MT1X, MT2A, MTCH2, MTDH, MTHFD2, MTLN, MTMR6, MTSS1, MTX1, MX1, MX2, MXD1, MYADM, MYDGF, MYG1, MYH9, MYL12A, MYL12B, MYL6, MYO9B, MZT2B, N4BP2L2, NAA15, NAA20, NAGK, NARS1, NAT8, NAXE, NBDY, NBEAL1, NCEH1, NCF1, NCF4, NCOR1, NDFIP1, NDUFA12, NDUFA2, NDUFA5, NDUFA9, NDUFAB1, NDUFAF8, NDUFB1, NDUFB5, NDUFB8, NDUFS2, NDUFS6, NDUFS7, NDUFS8, NDUFV1, NEMF, NFIC, NFKBIA, NFKBIL1, NFKBIZ, NFYC, NINJ1, NISCH, NIT1, NKIRAS2, NME1, NMI, NOL7, NOP10, NOP53, NOPCHAP1, NPL, NPLOC4, NR4A1, NR4A2, NR4A3, NRROS, NSMAF, NSMCE4A, NT5C3A, NUCB1, NUCKS1, NUDT3, NUP62, NUPR1, OAS1, OAS3, OASL, OAZ1, OAZ2, OCIAD2, OGA, OLA1, OLR1, OPN3, ORC3, ORMDL1, OSER1, OSM, OSTC, OSTF1, OSTM1, OTUD1, OTULINL, P2RY13, PABPN1, PAFAH1B1, PAG1, PAIP1, PAPSS1, PARL, PARP10, PARP4, PARP9, PCBP2, PCF11, PCSK1N, PDAP1, PDCD5, PDCL, PDGFC, PDIA3, PDIA6, PDPK1, PDS5A, PDXK, PDZD11, PDZK1IP1, PET100, PFDN2, PFDN4, PFN1, PGAM1, PGD, PGK1, PGLS, PHAX, PHB1, PHB2, PHF11, PHF20, PHKB, PHLDA1, PHLDA2, PHPT1, PIGP, PIK3AP1, PIK3R1, PIK3R5, PIM3, PIN1, PKIB, PKM, PKN2, PLA2G15, PLA2G7, PLAAT3, PLAU, PLAUR, PLBD1, PLD4, PLEC, PLEK, PLEKHA2, PLEKHB2, PLEKHO1, PLIN2, PLIN3, PLP2, PLSCR1, PLTP, PLXNB2, PLXNC1, PLXND1, PMAIP1, PNISR, PNN, PNPLA8, POLDIP2, POLE4, POLK, POLR1F, POLR2E, POMP, POU2F2, PPARG, PPDPF, PPIA, PPIB, PPIE, PPIG, PPM1K, PPP1CA, PPP1CC, PPP1R11, PPP1R15B, PPP1R2, PPP1R9B, PPP2CB, PPP2R5E, PPP3R1, PPP4C, PPP4R2, PPT1, PRAP1, PRDM1, PRDX1, PRDX3, PRDX4, PRELID3B, PRKAR1A, PRKAR2A, PRKCSH, PRMT2, PRMT9, PRNP, PRPF8, PRR13, PRRC2A, PSAP, PSMA1, PSMA2, PSMA4, PSMA5, PSMA6, PSMB1, PSMB10, PSMB5, PSMB6, PSMB7, PSMB8, PSMB9, PSMC3, PSMC4, PSMD11, PSMD13, PSMD7, PSMD8, PSMD9, PSME1, PSME2, PSME3, PSMG3, PTAFR, PTBP1, PTCH2, PTEN, PTGDS, PTGER4, PTP4A1, PTPN18, PTPRA, PTPRC, PTPRE, PTS, PUM1, PYCARD, QDPR, QTRT1, RAB10, RAB11B, RAB1A, RAB20, RAB21, RAB32, RAB34, RAB7B, RAB8A, RABGGTB, RABL6, RAC1, RAC2, RAD23A, RAD50, RALY, RAMAC, RAN, RANBP1, RAP1A, RAP1B, RAP1GDS1, RAP2A, RARS1, RASGEF1B, RASSF1, RASSF4, RB1, RBBP7, RBCK1, RBIS, RBM26, RBM39, RBM47, RBM8A, RBMS1, RBPJ, RCAN1, RCHY1, RCSD1, REEP5, REL, RESF1, REST, RETN, REXO2, RGCC, RGS1, RGS10, RGS2, RHEB, RHOA, RHOB, RHOC, RHOG, RIDA, RILP, RILPL2, RIPK2, RMDN3, RNASE1, RNASE6, RNASEH2C, RNF13, RNF130, RNF144B, RNF19A, RNF220, RNF5, RNF7, RNH1, RNMT, RPAIN, RPF1, RPL10A, RPL11, RPL12, RPL13, RPL13A, RPL17, RPL18, RPL18A, RPL19, RPL21, RPL22, RPL23, RPL23A, RPL24, RPL26, RPL26L1, RPL27, RPL27A, RPL29, RPL30, RPL31, RPL32, RPL34, RPL35, RPL35A, RPL36, RPL36A, RPL37, RPL37A, RPL38, RPL4, RPL41, RPL5, RPL7, RPL7A, RPL9, RPLP1, RPLP2, RPN2, RPS10, RPS11, RPS12, RPS13, RPS14, RPS15, RPS15A, RPS16, RPS17, RPS18, RPS2, RPS20, RPS21, RPS23, RPS24, RPS25, RPS26, RPS27, RPS27A, RPS27L, RPS28, RPS29, RPS3, RPS3A, RPS4X, RPS4Y1, RPS5, RPS6, RPS6KB2, RPS7, RPS8, RPS9, RRAGD, RRBP1, RREB1, RRM2B, RRP7A, RSAD2, RSRC2, RSU1, RTCA, RTN3, RTN4, RTRAF, RUNX1, RXRA, S100A1, S100A10, S100A11, S100A13, S100A4, S100A6, S100A8, S100A9, SAMD9, SAMD9L, SAR1A, SAT1, SAT2, SCAF11, SCAMP3, SCARB2, SCIMP, SCN1B, SCPEP1, SDC2, SDCCAG8, SDF2L1, SDF4, SDHB, SDHD, SDS, SDSL, SEC61B, SEC62, SELENOM, SELENOP, SELENOT, SELENOW, SELPLG, SEPTIN7, SERBP1, SERF2, SERINC1, SERINC2, SERINC3, SERPINA1, SERPINB1, SERPINB6, SERPINB9, SETD3, SF3B1, SF3B4, SFT2D1, SGK1, SH3BGRL, SH3BGRL3, SH3BP2, SH3BP5, SH3GLB1, SH3KBP1, SHC1, SHFL, SHISA5, SHOC2, SHTN1, SIGLEC1, SIGLEC7, SIGLEC9, SIPA1, SKIL, SLA, SLC11A1, SLC12A5, SLC16A10, SLC16A3, SLC18B1, SLC25A1, SLC25A19, SLC25A24, SLC25A36, SLC25A5, SLC31A2, SLC36A4, SLC38A10, SLC39A8, SLC3A2, SLC40A1, SLC44A1, SLC46A3, SLC4A7, SLC66A3, SLC7A7, SLC7A8, SLC9A9, SLCO2B1, SLTM, SLU7, SMARCA2, SMARCE1, SMCO4, SMIM14, SMIM15, SMIM19, SMPD1, SMPDL3A, SMU1, SNAP29, SNF8, SNN, SNRNP27, SNRNP70, SNRPB2, SNRPG, SNRPN, SNX10, SNX18, SNX2, SNX3, SNX6, SOCS3, SOD1, SOD2, SP100, SP110, SPCS2, SPHK1, SPI1, SPIN1, SPNS1, SPP1, SPPL3, SPRED1, SPTSSA, SQOR, SRD5A3, SREK1IP1, SRGN, SRM, SRSF2, SRSF3, SRSF5, SRSF9, SSBP1, SSH1, SSNA1, SSR2, SSR3, SSU72, STAB1, STAC3, STAG2, STAT1, STAT6, STING1, STK24, STK38L, STMN1, STMP1, STRADB, STX12, SUCLG1, SUMF2, SURF4, SUSD6, SYF2, SYK, SYPL1, SYS1, TAF12, TAF1D, TAF9, TAGLN2, TAOK3, TARDBP, TARS1, TASL, TATDN1, TAX1BP1, TBC1D9, TBCB, TBL1XR1, TBXAS1, TCEAL9, TCF4, TCF7L2, TCIRG1, TCN2, TCOF1, TDP2, TENT2, TENT5A, TFE3, TGFBR1, TGM2, TGOLN2, THBD, THOC7, THUMPD1, THYN1, TIGAR, TIMM10, TIMM8B, TIMP1, TIMP2, TLE5, TLN1, TM4SF19, TM7SF3, TMC6, TMED1, TMED10, TMED3, TMED9, TMEM106A, TMEM106C, TMEM107, TMEM11, TMEM126A, TMEM126B, TMEM134, TMEM141, TMEM165, TMEM167A, TMEM176A, TMEM176B, TMEM179B, TMEM208, TMEM219, TMEM230, TMEM259, TMEM50A, TMEM59, TMEM70, TMEM9B, TMOD3, TMX1, TNFRSF1B, TNFSF13B, TNKS2, TNRC6B, TOB1, TOMM40, TOMM5, TOMM7, TOR2A, TP53I3, TPCN1, TPGS1, TPI1, TPM3, TPM4, TPMT, TPR, TPT1, TRA2B, TRADD, TRAPPC1, TRAPPC2L, TRAPPC3, TREM1, TREM2, TRIAP1, TRIB1, TRIM14, TRIM28, TRMT1, TSC22D1, TSLIG1, TSPO, TSPYL1, TTYH3, TUBA1C, TUBB, TUBB6, TUBGCP2, TUFM, TUT4, TWF2, TXN, TXN2, TXNDC17, TXNL4A, TYMP, TYROBP, UBA1, UBA2, UBA52, UBAC1, UBASH3B, UBB, UBE2A, UBE2B, UBE2E2, UBE2G2, UBE2I, UBE2J1, UBE2K, UBE2L3, UBE2L6, UBE2Q2, UBXN4, UFD1, UQCRC2, UQCRFS1, UQCRH, URM1, USO1, USP15, USP16, USP18, VAMP2, VAMP4, VAMP5, VAMP8, VAPA, VAT1, VCP, VDAC1, VDAC3, VIM, VOPP1, VPS13C, VPS25, VPS26A, VPS29, VPS35, VSIR, VTI1B, WAS, WBP11, WDR1, WDR77, WDR82, WFDC2, WLS, WWP1, XBP1, XIAP, XRCC4, YBEY, YBX1, YBX3, YIF1A, YIF1B, YIPF4, YPEL3, YPEL5, YTHDF3, YWHAB, YWHAE, YWHAG, YWHAH, YWHAZ, ZBTB10, ZBTB7A, ZC3H11A, ZC3H13, ZCCHC10, ZFAND5, ZFAND6, ZFHX3, ZFP36, ZFP36L1, ZFP36L2, ZHX1, ZMAT2, ZNF428, ZNF580, ZNF644, ZNF706, ZNHIT1, ZNHIT3
Column: CTM2-12-e1010-s009.xlsx-PTdeg_20220519-Macro
Caption: Supporting Information  Click here for additional data file

Genes (322): AAK1, ABRACL, ACAP1, ADAR, ADIRF, ALOX5AP, ANXA1, ANXA2, APOBEC3G, APOC1, APOE, ARF1, ARL4C, ARPC2, ARPC3, ARPC5L, ATP1B1, ATP1B3, ATP5F1A, ATP5F1B, ATP5F1C, ATP5MC3, ATRX, B2M, BAX, BIRC3, BST2, BTF3, BTG1, BTN3A2, BUB3, C12orf75, C1orf56, CACYBP, CAP1, CASP1, CASP4, CBX3, CCL3, CCL4, CCL4L2, CCL5, CCND3, CCT8, CD2, CD40LG, CD53, CD69, CD7, CD74, CD8A, CDC42SE1, CDC42SE2, CHCHD10, CHMP5, CHST12, CLEC2B, CLIC1, CMC1, CMTM6, CNIH1, COX7B, CREM, CRYAB, CST7, CSTB, CTSC, CTSW, CXCR4, CYRIB, DCXR, DEFB1, DHX36, DNAJA1, DRAP1, DUSP2, DYNLL1, DYNLT1, EIF1B, EIF2AK2, EIF3M, ELF1, ELOB, EPSTI1, ERP29, ETFB, FABP1, FABP5, FAM162A, FGFR1OP2, FOSB, FXYD5, GATM, GGNBP2, GNAI3, GNG2, GNLY, GOLGA7, GPBP1, GPR65, GPX3, GRB2, GSDMD, GTF3A, GZMA, GZMB, GZMH, GZMK, H2AZ1, H3-3B, HERPUD1, HIGD2A, HLA-A, HLA-B, HLA-DPA1, HLA-DPB1, HLA-DQB1, HMGB1, HNRNPA3, HOPX, HSP90AA1, HSPA5, HSPA8, HSPE1, ID2, IDI1, IFI16, IFI27, IFI44, IFI44L, IFI6, IFITM1, IFITM2, IFITM3, IFNG, IGFBP7, IK, IL10RA, IRF7, ISG15, ISG20, ITGB1, ITM2A, JUNB, KLF2, KLF6, KLRD1, KLRG1, KMT2E, LAMTOR2, LCK, LCP1, LDHA, LGALS1, LITAF, LY6E, LYAR, MCL1, MDH1, MIF, MOB1A, MT-ATP6, MT-ND4, MT-ND5, MT2A, MX1, MYL12A, MYL12B, MZT2B, NAT8, NBEAL1, NCF1, NCOR1, NDUFA6, NDUFB3, NFE2L2, NFKBIA, NKG7, NME3, NMT1, NOP53, NOP58, NPM1, NR4A2, NUCKS1, OCIAD2, PAPOLA, PCSK1N, PDIA3, PDZK1IP1, PIK3R1, PIM1, PLAAT4, PLAC8, PLSCR1, POMP, PPP2R5C, PPP4C, PRDM1, PRF1, PRKCH, PSAP, PSMA1, PSMA2, PSMA4, PSMB10, PSME2, PSMG2, PTP4A2, PTPN4, PTPRC, PYCARD, PYHIN1, RAB11A, RAB5IF, RAP1A, RAP1B, RBL2, RBM3, RBM8A, RBMS1, REL, RESF1, REX1BD, RGCC, RGS1, RGS2, RNF19A, RNF213, ROCK1, RPL17, RPL22, RPL32, RPL35, RPL37, RPL38, RPL5, RPLP2, RPS10, RPS11, RPS12, RPS26, RPS27, RPS27L, RPS28, RPS29, RPS3A, RPS5, RPS8, RSRC2, RSRP1, RUNX3, SAMD3, SAMD9, SAMD9L, SAMSN1, SAT2, SCP2, SDCBP, SELENOK, SELENOM, SEPTIN1, SEPTIN7, SFT2D1, SLC25A5, SLFN5, SMCHD1, SOCS1, SOD2, SP100, SPP1, SRGN, SRSF6, SRSF7, STAT1, STK17A, STK4, SUB1, SUCLG1, SVIP, SYNE2, SYTL3, TAGAP, TAOK3, TAX1BP1, TBCA, TIMM10, TMED2, TMEM50A, TMEM59, TNFAIP3, TNFRSF14, TOB1, TPM3, TPM4, TRAM1, TRIM22, TRIR, TSC22D3, TWF2, TXNDC17, TXNIP, TXNL1, TYMP, TYROBP, UBB, UBE2B, UBE2D3, UBE2L3, UBE2L6, UGP2, UQCRB, VASP, VDAC2, VTI1B, WASF2, XAF1, YBX1, YPEL5, YWHAQ, ZFP36, ZRANB2
Column: CTM2-12-e1010-s009.xlsx-PTdeg_20220519-T_Cell
Caption: Supporting Information  Click here for additional data file

Paper: PMC9460484 (part 4 of 6)
